Paper: PMC5783881
Gene lists read by software from the paper's tables and supplementary files (Rummagene). Names were converted to human gene symbols, whatever the organism studied; row order is not kept.

Column: JCMM-22-1034-s001.docx-0-Unnamed_0
Caption: was normalized to the β‐actin mRNA expression. Sequences of the primers were listed Table **S1**  Table S1 Sequences of PCR primers. Table S2 Analysis of multiple linear regression for C5a based on ba‐PWV, cf‐WV, AIx, systolic and diastolic blood pressure. Fig. S1 Expression of C5a in placentas of early and late pregnancy. Fig. S2 Expression of C5a and C5aR in macrophages and trophoblasts. Fig. S3 C5aR protein and mRNA expression in siRNA treated HTR8/SVneo cells. Fig. S4 C5a has no effect on trophoblast cells proliferation. Fig. S5 Longitudinal changes in serum C5a levels of women PE  Click here for additional data file
Genes (6): CCL2, PIGF, IL10, C3, IL6, C5
